Paper: PMC5685724
Gene lists read by software from the paper's tables and supplementary files (Rummagene). Names were converted to human gene symbols, whatever the organism studied; row order is not kept.

Column: oncotarget-08-89970.nxml--Molecule
Caption: the SYBR Green Master Mix in the presence of primers as indicated in Table **1**  Primers used in the present studyPCAFHAT1MOZMORFP300HBO1SRC-1TAF-1TIF-2SRC-3GCN5CLOCKFasPAR2
Genes (8): CLOCK HAT1 KAT2A KAT2B KAT6A KAT6B KAT7 NCOA3
